Paper: PMC5354888
Gene lists read by software from the paper's tables and supplementary files (Rummagene). Names were converted to human gene symbols, whatever the organism studied; row order is not kept.

Column: oncotarget-08-5016-s003.xlsx-bile_duct-Gene
Caption: (Supplementary Figure S3). The detailed CNV data for these three masses is listed in **Supplementary Table S2**
Genes (62): MAP4K5 EGF NOTCH3 IL7R STAT4 JUN WEE1 GNAQ DDR2 RICTOR ACVR2A TSC1 PDGFRA LRP1B ROCK2 POLD1 TP53 PMS2 FGFR4 ARID1A MSH6 NF1 POLE RB1 NRG1 MAP3K1 STAG2 IRF2 NOTCH2 MAP2K1 ERBB4 BRCA2 BARD1 ETV1 APC PRKDC KDR FBXW7 PTEN SF3B1 EP300 PRKCI EGFR FLT4 PBRM1 KDM5A BIRC5 ATM BRAF MAP2K4 ITK CCND1 TNK2 KMT2D KMT2C JAK2 FGFR1 FUBP1 EPHA2 FLT3 BTK FOXP1

Column: oncotarget-08-5016-s003.xlsx-omentum-Gene
Caption: (Supplementary Figure S3). The detailed CNV data for these three masses is listed in **Supplementary Table S2**
Genes (63): APC ITK PTEN FYN POLE ACVR2A TSC1 MAP4K5 TNK2 NF1 ARID1A FGFR1 HCK ERBB4 CSF1R PDGFRA BRCA2 NRG1 CCND1 SPTA1 JAK2 ATM LRP1 SF3B1 ROCK2 JUN FBXW7 LRP1B PBRM1 EGFR XPO1 KMT2D FUBP1 KMT2C FAS SDHC EP300 TP53 DDR2 NOTCH2 ETV1 PIK3CA SUFU CARD11 CTNNA1 FOXP1 BRAF KDM5A MAP3K1 ERBB2 BARD1 MET KDR MSH2 FLT3 RB1 MAP2K4 PRKDC MSH6 PRKCI STAG2 RICTOR STAT4

Column: oncotarget-08-5016-s003.xlsx-pancreas-Gene
Caption: (Supplementary Figure S3). The detailed CNV data for these three masses is listed in **Supplementary Table S2**
Genes (46): EP300 EGFR STAT4 RICTOR STAG2 MAP3K1 FOXP1 JAK2 GLI1 APC DDR1 DDR2 KDR FLT4 NRG1 MAP4K5 CARD11 FGFR1 PKD2 WEE1 MSH6 BRAF FBXW7 KMT2D SF3B1 KMT2C ERBB4 CCN6 TP53 NF1 ROCK2 TNK2 PRKDC BRCA2 ARID1A TSHR ATM ETV1 KDM5A SPTA1 CBL NOTCH2 TSC1 LRP1B PTEN ITK
